Paper: PMC6777006
Source: Rummagene, which extracts columns of genes from supplementary tables. Genes are given as human symbols even where the study used another organism, and not in the table's order.

Column: Table_1.DOCX-1-Target
Caption: We then obtained images of the ear or dorsal skin and measured skin thickness (**Figure S1A**)  Click here for additional data file
Genes (10): IL31, IL17A, IL10, TSLP, IL4, HPRT1, IL13, CCL17, IL6, IL5
